Source: Rummagene, which extracts columns of genes from supplementary tables. Genes are given as human symbols even where the study used another organism, and not in the table's order.

Genes (27): INHBA, CXXC5, OXCT2, GPX7, TCF7L1, SNAI2, HMGA2, SMAD6, HLA-DPB1, GLI1, CDKN2B, FST, PRKCQ, ANPEP, PLD2, RASSF10, COCH, GLI2, TES, DPYSL3, LAT, MMP9, AXIN2, THY1, IL24, CLDN10, NFATC4
Column: 41419_2020_2610_MOESM2_ESM.docx-0-Genes
Caption: a housekeeping gene. The primers used in this study are listed in Supplementary Table **S1**  Table S1

Paper: PMC7249043
